Paper: PMC7055313
Gene lists read by software from the paper's tables and supplementary files (Rummagene). Names were converted to human gene symbols, whatever the organism studied; row order is not kept.

Column: 41598_2020_61027_MOESM1_ESM.xlsx-Supplementary_Table_2-Supplementary_Table_2_Pomalidomide-affecting_genes_identified_by_the_shRNA_library_screening
Caption: multiple myeloma, we performed genome-wide screening using pooled shRNA libraries containing 82,500 shRNAs targeting **1**  Supplementary Tables
Genes (53): COPS6, POMGNT1, CCR5, BLTP1, CMTM3, SNU13, CD164, MTNR1A, PWP2, MGMT, RPL37A, SLC25A30, TUT4, PGGHG, MACROD2, IK, GPS1, CCNB3, GOLIM4, EBF2, NEXMIF, PSMA5, SLU7, SETX, PSMA1, COX15, OR5B12, TTLL4, CRBN, COL6A6, PGR, VAMP1, TMOD1, RPS26, TAS2R1, ASIC3, EIF4A3, PSMA3, MAU2, TMEM59, ABCC12, PSMC6, GSTZ1, OR7G3, DDB1, PHF5A, ITIH4, EVI2A, MSR1, IPO11, SNRPD3, NRXN1, ZNF587

Column: 41598_2020_61027_MOESM1_ESM.xlsx-Supplementary_Table_2-Unnamed_5
Caption: multiple myeloma, we performed genome-wide screening using pooled shRNA libraries containing 82,500 shRNAs targeting **1**  Supplementary Tables
Genes (83): PIGO, EFS, LPIN3, KRT9, MS4A2, SRP19, MRPS31, DNAJA2, SPOCK2, CNOT4, LNX1, SKP1, LGR4, EIF4G3, SMARCC2, HTR1B, MIDEAS, SF3A1, LHFPL6, UVSSA, ULK3, LILRA3, P4HA2, RGSL1, MT1X, KXD1, SS18, PLA1A, GPR84, REEP4, PAF1, RSPO4, SNX19, WNT7B, MT1M, ZKSCAN1, WWTR1, PPP1R1C, NMD3, MTTP, EIF4G2, PRADC1, G2E3, TAS2R19, DAPK1, NLRP3, TMEM151B, BEND7, ARL8B, ITGA2, BBOF1, SLF2, ADAD1, L3HYPDH, LPAR2, NT5E, RPL35, POLR2A, KIF11, TIE1, ANG, HACD1, FRMD1, ZNF790, IMPG2, U2AF2, IL17REL, CASP10, DOP1A, PAM16, RPGRIP1, HMCES, CKLF, GOLGA8G, LAIR1, IFNA6, CHD4, HEG1, SYTL2, ZBED3, LVRN, SNRPD2, RFTN1

Column: 41598_2020_61027_MOESM1_ESM.xlsx-Supplementary_Table_2-Unnamed_10
Caption: multiple myeloma, we performed genome-wide screening using pooled shRNA libraries containing 82,500 shRNAs targeting **1**  Supplementary Tables
Genes (296): BIRC6, RAB6D, EIF3B, SNURF, RPL23A, MBD1, UBR5, OR4A15, GPANK1, CRYBB3, RPL31, RBM3, CLDN11, FMR1, CAPNS1, NSUN2, WTAP, EIF2S2, SUPV3L1, MRC1, EYA2, KBTBD4, DYRK4, KNSTRN, GNB5, KCTD2, YPEL3, MRAS, FAM53B, RNF14, TMEM144, GPD1L, NEDD8, DDX47, ADAMTS4, OR6B3, CCNB1IP1, RFPL4B, NEK8, LIPM, CDC42BPG, USP5, RTN4IP1, HMGN2, COPS4, TMEM263, ARCN1, FGD1, PEX14, H4C9, LRSAM1, BLMH, ZC3H12B, PIM2, CILP2, KLK10, HNRNPC, C1QTNF9, PNISR, LRRK1, STIL, CEMIP, LCE3C, FKTN, COPB1, COPS5, TNIP1, WNT2B, MS4A13, TUBA1B, IQSEC1, HPS1, TNNT3, CCT4, RPL5, COPS2, MSLN, SHCBP1, ACTC1, DDX54, DPF2, CRYGA, TRIM68, RABEP2, MINDY3, RTF1, USP49, GART, MCM7, MYL1, PTPRC, PHF19, RIPK3, PPFIA3, OBSCN, IFNB1, VAMP3, SLC4A11, ZNF557, USP16, SNRPD1, GLUL, MRPL48, CAV3, PABPN1, RPL8, SPHK1, PSCA, FAM76B, PRAME, THNSL1, KIF20B, ZRANB2, NUP133, DDX41, USP39, LIMA1, NUDT2, SHROOM4, COPZ1, RESP18, BEND6, IRX2, WDR76, TRMT5, OR10A7, LAX1, TMT1A, SRCAP, SRPK1, PNPLA6, H2AC25, MTO1, ATXN7L2, POU3F2, GSE1, TRIM62, THBS3, PRDM2, RPL7, HNRNPAB, MMP16, GPSM2, OR13G1, PGAM2, DSC2, NUDT9, AMN, RPL32, SNX32, STMN2, ISCU, CLDN10, FFAR2, OR10G2, SOX8, CPN2, ASNSD1, RPUSD3, OR9Q2, USE1, ASTL, BRD8, GTPBP2, UGDH, MCOLN2, CSNK1G3, RGS6, RND3, HLF, OGT, NPPC, PCDH18, LDHC, RAD21, GUCY2F, OR51T1, HEXIM1, SUMF1, BEX1, MAP3K19, CORO1A, NIPA1, KCTD9, PSMA6, MED11, FOXL1, AMER2, RPL10, IGHMBP2, AKR7A2, DHX15, PEX2, PARD6A, PPEF1, MAF1, OR13C9, NOS1, SNRNP200, BTNL9, TFE3, HOXD10, PSMA2, TAB1, TXNDC15, RPL30, KPNB1, PLPPR1, PBOV1, SMPD1, TJP1, SAR1B, AQR, TYMP, OR6C6, ELOC, NPTX2, OR7G1, MYO5B, USP9X, STK4, SSH2, ESRRB, PTPMT1, SPART, RPL36, UBE2N, RPS11, RPL14, CPNE8, NME4, LDB1, WNK4, COX5B, SNAI3, OR4C11, SEC22C, PFAS, TMPRSS2, ZNFX1, NEK6, HERPUD1, TPGS1, RPS13, DNAJC13, ERRFI1, MTREX, WDR3, GABRR1, KIN, GCSAM, OR5H6, EXOC6B, NRK, APCDD1L, PLOD3, SON, FBN1, LFNG, KLK3, NOTCH1, HOXB13, ZFP37, NR1D1, PSMD1, ARRB1, TWSG1, GH2, VIPAS39, RRM1, GAS2L1, GALNT3, FFAR1, C1D, DYNC1H1, SNRPG, TRMT61B, SOHLH1, CRNKL1, HNRNPK, JAG1, BMI1, SNRPE, RPS14, TMEM230, PKN3, COPB2, RPL6, RSF1, RPL23, SPN, MBD6, PPM1L, BCAS3, PLIN1, EIF3D

Column: 41598_2020_61027_MOESM1_ESM.xlsx-Supplementary_Table_3-Supplementary_Table_3_shRNA_target_sequences
Caption: multiple myeloma, we performed genome-wide screening using pooled shRNA libraries containing 82,500 shRNAs targeting **1**  Supplementary Tables
Genes (74): HOXA11, OR7G3, MTNR1A, EVI2A, ASIC3, USP9X, IK, GSTZ1, ARL8B, MT1X, SLU7, KIF11, IGF2BP3, CD83, PWP2, RPS26, PSMA3, MEN1, ABCC12, NRXN1, COPS8, SMARCC2, CD164, HMGN2, POMGNT1, CMTM3, PGGHG, IKZF3, TUT4, PSMA1, TAS2R1, SNU13, RPL37A, ZNF587, CRBN, DDB1, SNRPD3, MSR1, COPS5, SF3A3, CCNB3, NEXMIF, EBF2, COPS4, TMEM59, COPS2, EIF4A3, MACROD2, WDR1, IPO11, BLTP1, VAMP1, COPS3, PTPRC, PSMA5, POU3F2, CCR5, PSMC6, MGMT, MAU2, TTLL4, COL6A6, PHF5A, KPNB1, GOLIM4, LRSAM1, ELK4, PGR, COPS6, SETX, USP16, SLC25A30, ITIH4, OR5B12

Column: 41598_2020_61027_MOESM1_ESM.xlsx-Supplementary_Table_4-Supplementary_Table_4_Quantitative_RT-PCR_primer_sequences
Caption: multiple myeloma, we performed genome-wide screening using pooled shRNA libraries containing 82,500 shRNAs targeting **1**  Supplementary Tables
Genes (85): EPHA2, LIF, IK, HES1, MYC, NEDD8, BCAR3, CD164, CMTM3, OLFM1, CD4, PSMC6, MTNR1A, ITIH4, TTLL4, KIAA0232, KPNB1, CCL7, AQP1, PGR, CDA, UBE2D1, POMGNT1, IGF2BP3, ABCB7, FAM43A, POU3F2, SMARCC2, STX1A, PHLDA1, SNU13, TCEAL1, CLDN11, PLAUR, SKP1, S100A6, HSPA4, MT2A, IPO11, CCL1, PSMA1, CENPF, NT5E, GPS1, CDK11A, KCNMA1, SF3A3, TMT1A, BLTP1, SNRPD3, SLU7, SMOC1, CD84, NR2F1, RHOC, CXCL8, RPL37A, BTBD3, PSMA5, CUL4A, CSF2, PGGHG, IER3, ATOX1, LYPD3, SERPINE1, ZNF587, RPS26, USP16, DUSP1, EIF4A3, LRSAM1, TNFAIP2, SAT1, AMIGO2, INSL4, COPS6, MSR1, IRF4, TMEM59, COPS5, DDB1, ID2, ASS1, CD83
